Paper: PMC9179444
Gene lists read by software from the paper's tables and supplementary files (Rummagene). Names were converted to human gene symbols, whatever the organism studied; row order is not kept.

Column: cancers-14-02637.nxml--Perspectives
Caption: and affect tumor metabolism (Figure 3) [11]. Detailed mediators and mechanisms are summarized in **Table 1**  Mechanisms used by CAFs to promote ovarian cancer biological processesFacilitate tumor growth, proliferation, and metastasisCOL11A1VCANHGFFGF-1Avert immune regulationPS-1CXCL12IL-33IL-6Metabolic regulationCXCL14ROS
Genes (9): COL11A1 FGF1 PSEN1 CXCL12 VCAN IL6 CXCL14 HGF ROS1
